Paper: PMC8607046
Gene lists read by software from the paper's tables and supplementary files (Rummagene). Names were converted to human gene symbols, whatever the organism studied; row order is not kept.

Column: cjh-42-09-705.nxml--T细胞系
Caption: 免疫分型应采用多参数流式细胞术，最低诊断分型可以参考EGIL标准（表1）。同时应除外系列不清的急性白血病（尤其是混合表型急性白血病），混合表型急性白血病的系列确定建议参照WHO2008/2016造血及淋巴组织肿瘤分类的标准（表2），可以同时参考欧洲白血病免疫分型协作组（EGIL）标准（**表3**  EGIL混合表型急性白血病的诊断积分系统（EGIL，1998）Cy/mCD3CD2CD13CD33CDw65TdTCD15CD64
Genes (5): ANPEP CD2 CD33 FCGR1A FUT4
